Source: Rummagene, which extracts columns of genes from supplementary tables. Genes are given as human symbols even where the study used another organism, and not in the table's order.

Genes (23): PTPRC CD19 CD28 IL7R CXCR3 CCR3 LAG3 CD27 CCR7 CCR4 NCAM1 CTLA4 KLRK1 TNFRSF4 CCR6 CD2 CD4 CD8A CCR10 HAVCR2 TIGIT CCR5 TNFRSF9
Column: crc-25-0240_supplemental_table_2_suppst2.xlsx-Sheet1-Unnamed_2

Paper: PMC12485599
